Gene lists read by software from the paper's tables and supplementary files (Rummagene). Names were converted to human gene symbols, whatever the organism studied; row order is not kept.

Genes (5): AQP1, ATP1A1, ATP1B3, SLC12A2, SLC4A10
Column: 12987_2022_Article_360.nxml--Gene
Caption: obtained from PHH rats and control rats 24 h post IVH revealed transcription of **1**  Transport proteins implicated in CSF secretion. Choroidal RNAseq data are given in transcript per million (TPM) for control rats and PHH rats (n = 4 of each)NKAα1NKAβ3NKCC1NCBEAQP1

Genes (1125): A2M, AAMP, ABCA1, ABCC1, ABCD1, ABI1, ACLY, ACTB, ACTG1, ACTN4, ACTR10, ACTR1A, ACTR1B, ACTR2, ACTR3, ADAM10, ADAM15, ADAM17, ADAMTSL2, ADAR, ADM, AFAP1L2, AGL, AGRN, AGT, AHCTF1, AHCY, AHR, AIF1, AIFM2, AIMP1, AKAP1, AKAP12, AKAP8, AKIRIN2, AKT3, ALAD, ALCAM, ALDH1A2, ALDH2, ALDH3B1, ALOX15, ALOX5AP, AMPD3, ANAPC10, ANAPC11, ANAPC13, ANAPC2, ANAPC4, ANAPC5, ANAPC7, ANGPT1, ANKRD17, ANKRD42, ANPEP, ANXA1, ANXA11, ANXA2, ANXA4, AP1B1, AP1M1, AP1S1, AP1S2, AP2B1, AP2M1, AP2S1, APEH, APOD, APOE, APRT, AQP4, AREL1, ARF1, ARG2, ARHGAP45, ARHGAP9, ARHGEF2, ARIH1, ARL6IP5, ARNT, ARPC1B, ARPC3, ARPC4, ARPC5, ARRB2, ARSA, ARSB, ASB13, ASB7, ASB8, ASH1L, ASL, ATAD3A, ATF1, ATF2, ATG12, ATG7, ATIC, ATP2A2, ATP2B1, ATP6V0A1, ATP6V0D1, ATP6V0E2, ATP6V1B2, ATP6V1C2, ATP6V1H, AURKB, B2M, BABAM2, BAG6, BAIAP2, BBS4, BCL10, BCL3, BCL6, BIN2, BIRC3, BIRC5, BIRC6, BLNK, BRD4, BRK1, BST1, BST2, BYSL, C1QA, C1QB, C1QC, C1QTNF3, C1R, C1RL, C1S, C2, C3, C4A, C6, C7, CA3, CAB39, CACTIN, CALM1, CAMK2G, CAND1, CAP1, CAPG, CAPN1, CAPN2, CAPZA1, CAPZA2, CAPZB, CARD9, CASP3, CASP4, CASP8, CASP9, CAV2, CAV3, CBFB, CBLB, CCDC3, CCL19, CCL2, CCL7, CCN1, CCP110, CCT2, CCT8, CD14, CD200, CD276, CD33, CD37, CD48, CD53, CD68, CD74, CD81, CD84, CD93, CD99, CDC14B, CDC16, CDC20, CDC23, CDC27, CDC37, CDH3, CDH5, CDK19, CDK4, CDK6, CDKN1B, CDKN1C, CEBPA, CEBPB, CENPV, CETN2, CFD, CFH, CFL1, CFLAR, CFP, CHD6, CHI3L1, CHMP4C, CIB1, CISH, CITED2, CLDN5, CLEC10A, CLEC3B, CLOCK, CLPB, CLTA, CLTC, CMTM6, CNTF, CNTROB, COCH, COL1A1, COL3A1, COL4A2, COLEC12, COMMD3, COMMD7, COPB1, CORO1A, COTL1, CPD, CPEB2, CPNE1, CPNE3, CPPED1, CPTP, CR1L, CREB3, CRLF1, CSF1, CSK, CSNK2B, CSTB, CTNNB1, CTNNBIP1, CTR9, CTRB1, CTSB, CTSK, CTSL, CTSS, CTSZ, CUEDC2, CUL1, CUL2, CX3CL1, CXCL14, CXCL16, CXCL17, CYB5R3, CYBA, CYBB, CYBC1, CYGB, CYLD, CYP1B1, CYRIB, DAB2IP, DAPK1, DAPK3, DBNL, DCLRE1C, DCTN2, DCTN4, DCTN6, DDOST, DDX1, DDX21, DERA, DHX36, DHX58, DHX9, DICER1, DNAJC13, DNASE1L1, DNM2, DNMT1, DOCK8, DOK3, DPYSL3, DTX3L, DUSP7, DYNC1H1, DYNC1LI1, DYNC1LI2, DYNLT1, ECM1, EED, EEF1A1, EEF2, EGR1, EID2, EIF2AK2, EIF2AK4, EIF4E, EIF4E3, EIF4G1, EIF5A, ELF1, ELMO1, EMILIN1, ENO1, ENPP3, ENPP4, ENTPD1, ENTPD2, EPB41L5, EPHX2, EPRS1, ERBIN, ERCC3, ERCC8, ERMP1, ERO1A, ERP44, EZH2, F11R, F3, FABP4, FABP5, FAM3A, FAM89B, FBLN1, FBN1, FBXL12, FBXO11, FBXO30, FBXO31, FBXO38, FBXO4, FBXO44, FBXO6, FBXW2, FBXW5, FBXW9, FEM1A, FES, FGR, FKBP1A, FLNB, FLOT1, FMR1, FN1, FNTA, FNTB, FOS, FOXO1, FOXO4, FRMD8, FTH1, FUCA2, FURIN, FUT8, FYN, FZR1, G3BP1, G6PD, GAB1, GALNS, GAS6, GATM, GBA1, GBF1, GBP2, GBP5, GCLM, GDF15, GDF7, GDI2, GHDC, GIMAP5, GIPC1, GJB2, GLG1, GLIPR1, GM2A, GMFG, GOLGA7, GPAM, GPATCH3, GPI, GPNMB, GPSM3, GPX1, GPX3, GPX4, GPX7, GRB10, GRB2, GRK2, GRN, GSDMD, GSK3B, GSKIP, GSN, GSS, GSTP1, GUSB, GYG1, H2AX, H2AZ2, H2BC21, H3-3A, H3-3B, H3-5, HACE1, HBB, HCK, HCLS1, HDAC1, HDAC3, HDAC7, HDAC9, HEBP2, HECTD1, HECTD3, HERC2, HERC4, HFE, HK1, HMGB1, HMGB2, HMGB3, HMGN2, HMOX1, HNMT, HNRNPM, HPGD, HSP90AB1, HSPA1B, HSPA5, HSPA8, HSPA9, HSPB1, HTRA1, HTRA3, HVCN1, HYAL1, ICAM1, ICOSLG, IDE, IDH1, IFI27, IFI30, IFI35, IFI44, IFI44L, IFIH1, IFIT1, IFITM1, IFITM2, IFITM3, IGF1, IKBKB, IKBKG, IL18, IL18BP, IL34, ILK, IMPDH2, INCENP, INPP5D, INPP5K, IQGAP1, IRAK1, IRAK2, IRAK4, IRF1, IRF2, IRF3, IRF5, IRF7, IRF8, IRF9, IRGM, ISG15, IST1, ITGA3, ITGAM, ITGAV, ITGB2, ITPR1, JAK1, JAK2, JAK3, JTB, JUNB, KARS1, KCNAB2, KCNN4, KEAP1, KHSRP, KIF13A, KIF3A, KIF5B, KITLG, KLC1, KLC2, KLC3, KLHL20, KLHL5, KLHL9, KPNB1, KRAS, LAMP2, LAMTOR2, LAMTOR5, LANCL1, LBP, LCN2, LCP1, LDLRAD4, LEMD3, LGALS3, LGALS9, LGMN, LIPA, LITAF, LOX, LOXL3, LPCAT1, LPCAT3, LPIN1, LPL, LPXN, LSP1, LST1, LTA4H, LUM, LXN, LY86, LYN, LZTS2, MAN2B1, MANBA, MAP2K1, MAP2K7, MAP3K14, MAP3K3, MAP4K3, MAPK14, MAPK3, MAPK7, MAPKAPK2, MAPKBP1, MARCHF8, MASP1, MATR3, MAU2, MAVS, MBP, MCM2, MDM4, MED1, MEF2C, MEFV, METRNL, METTL3, MFHAS1, MGAT3, MGRN1, MGST1, MITD1, MME, MMP14, MMP2, MMP3, MOSPD2, MR1, MRE11, MSH2, MSRA, MSRB2, MT2A, MT3, MTMR4, MTOR, MVP, MX1, MX2, MYD88, MYEF2, MYLIP, MYO18A, MYO19, MYO1C, MYO1F, N4BP1, NAMPT, NAPRT, NARS1, NCF1, NCF4, NCKAP1L, NCSTN, NDUFB4, NDUFS8, NECTIN2, NEDD4, NEIL1, NFAT5, NFATC1, NFATC2, NFATC3, NFE2L2, NFKB1, NFKB2, NFKBIB, NFKBIE, NFKBIL1, NIT2, NLRC5, NLRX1, NME2, NMI, NONO, NPDC1, NR1D1, NRAS, NREP, NRROS, NUB1, NUCB2, NUMBL, NUPR1, OGG1, OPTN, OSTF1, OTUB1, OTUD7B, OXSR1, P4HB, PAFAH1B1, PAK1, PANX2, PARK7, PARP1, PARP14, PARP9, PCNA, PDCD4, PDCD5, PDCD6IP, PDE12, PDIA3, PDK1, PDPN, PDS5A, PDXK, PDZD11, PEBP1, PELI3, PENK, PER1, PF4, PGAM1, PGGT1B, PGLYRP1, PGM2, PHB1, PHB2, PHC1, PIAS2, PIK3AP1, PIK3C3, PIK3CB, PIK3CD, PIK3CG, PIK3R4, PIN1, PJA2, PKP4, PLA2G2A, PLA2G4A, PLAA, PLAC8, PLCL2, PLD2, PLD4, PLEC, PLEKHO2, PLK2, PLP1, PLP2, PLSCR1, PMEPA1, PML, PMP22, PNP, POLA1, POLDIP2, POLR3C, POLR3D, POLR3F, PON2, POSTN, PPIA, PPID, PPIE, PPP1R11, PPP1R14B, PPP2CA, PPP2R1A, PPP2R1B, PPP2R5B, PPP3CB, PQBP1, PRCP, PRDX2, PRDX3, PRDX6, PRKAA1, PRKCD, PRKCZ, PRKD2, PRNP, PRR7, PSEN2, PSMA2, PSMB10, PSMB2, PSMB3, PSMB4, PSMB5, PSMB6, PSMB7, PSMB8, PSMB9, PSMC5, PSMC6, PSMD1, PSMD13, PSMD14, PSMD2, PSMD5, PSMD8, PSMD9, PSME2, PSME3, PSME4, PSMF1, PSPC1, PSTPIP1, PTEN, PTGES, PTK2, PTPN1, PTPN11, PTPN2, PTPN6, PTPRB, PTPRC, PTPRF, PTPRJ, PTPRN, PTPRN2, PTPRS, PVR, PXN, PYCARD, PYCR1, PYCR2, PYROXD1, QSOX1, RAB11A, RAB11FIP3, RAB11FIP4, RAB11FIP5, RAB12, RAB1A, RAB27A, RAB31, RAB3A, RAB4B, RAB5C, RABGEF1, RAC1, RAC2, RACGAP1, RAD21, RAD23B, RALBP1, RAP1A, RAP1B, RAP2B, RAP2C, RASL11B, RB1, RBBP4, RBBP6, RBBP7, RBM14, RBMX, RBPMS, RBSN, RC3H1, RCAN1, RCAN2, RELA, RELB, REST, RFFL, RHOA, RHOB, RHOC, RHOF, RHOG, RIGI, RING1, RIOK3, RIPK1, RIPK2, RIPK3, RIPOR1, RNASEL, RNF111, RNF114, RNF115, RNF166, RNF182, RNF19A, RNF2, RNF216, ROCK2, RPL13A, RPL3, RPL30, RPLP0, RPS2, RPS27A, RPS3, RPS6KA3, RPS6KA4, RSAD2, RTKN, RUNX1, S100A11, S100A13, S100A8, S100A9, S100B, SAMHD1, SBNO2, SCAP, SCRIB, SCX, SCYL3, SDCBP, SDHAF4, SEC13, SEC22B, SEC24A, SEC24C, SEC24D, SEC31A, SEC61A1, SELENOK, SELENON, SELENOS, SELPLG, SEMA4A, SEMA7A, SEPTIN10, SEPTIN11, SEPTIN2, SEPTIN8, SERPINA1, SERPINB9, SERPINE1, SERPINF1, SERPING1, SETD2, SETD4, SETX, SFPQ, SFRP1, SGMS1, SH2B1, SH2B3, SH3KBP1, SHC1, SHFL, SIAE, SIN3A, SIRPA, SIVA1, SKI, SLA, SLAMF9, SLC11A1, SLC11A2, SLC12A2, SLC15A2, SLC15A3, SLC15A4, SLC25A24, SLC2A5, SLC44A2, SLIT2, SLIT3, SLK, SMAD1, SMC1A, SNRNP70, SNX1, SNX33, SNX6, SNX9, SOCS2, SOCS3, SOCS5, SOD2, SOD3, SON, SOX5, SOX9, SP100, SP110, SPARC, SPHK2, SPI1, SPN, SPP1, SPPL2A, SPRED1, SPRED2, SPSB1, SPTAN1, SPTBN1, SQSTM1, SRGN, SRP14, STAMBP, STARD7, STAT1, STAT2, STAT3, STAT5A, STAT5B, STAT6, STAU1, STIP1, STK11, STX3, STX8, STXBP1, STXBP2, STXBP4, SUGT1, SUMO4, SYK, SYNCRIP, SYNGR1, SYNJ1, SYT11, TANK, TAP1, TAP2, TAPBP, TAX1BP1, TBC1D23, TBK1, TBKBP1, TCIRG1, TEC, TFE3, TFEB, TFPI, TGFB1, TGFB1I1, TGFB2, TGFB3, TGFBRAP1, TGM2, THBS1, TIA1, TIFA, TIMM50, TIMP1, TIMP4, TIPE2, TMBIM1, TMED10, TMEM250, TMEM63A, TMSB4X, TMT1A, TNFAIP3, TNFSF13, TNFSF13B, TNIP1, TNIP2, TOMM70, TOR1A, TP53, TPP2, TPR, TRADD, TRAF2, TRAF3, TRAF3IP2, TRAF7, TRAFD1, TRAPPC1, TREX1, TRIM11, TRIM25, TRIM26, TRIM27, TRIM28, TRIM32, TRIM34, TRIM39, TRIM41, TRIM44, TRIM5, TRIM68, TRIP12, TRIP6, TSPAN14, TSPAN2, TSPO, TTLL12, TTR, TUBA1A, TUBA1C, TUBB2A, TUBB2B, TUBB6, TXLNA, TXN, TXNDC17, TXNDC5, TXNIP, TXNRD1, TYK2, TYMS, TYRO3, TYROBP, UBA1, UBA3, UBA5, UBA7, UBC, UBE2C, UBE2D1, UBE2D2, UBE2D3, UBE2F, UBE2G2, UBE2I, UBE2J1, UBE2K, UBE2L6, UBE2S, UBE2Z, UBE3A, UBE4A, UBOX5, UBR4, UBR5, UFL1, ULK4, UNC93B1, UPF1, USP15, USP18, USP9X, UVRAG, VAPA, VAT1, VAV1, VAV3, VCAM1, VCL, VCP, VIM, VKORC1L1, VPS35, VPS35L, VTN, WAS, WASHC1, WDFY1, WDR35, WFDC2, WFIKKN2, WNK1, WNT2, WNT4, WNT5A, WNT5B, WRN, WSB1, XAF1, XBP1, XDH, XRCC5, XRCC6, YBX3, YES1, YPEL5, YTHDC2, YTHDF2, YWHAB, YY1, ZC3H12A, ZC3HAV1, ZCCHC3, ZFAND1, ZFP36L1, ZFP36L2, ZFPM1, ZFYVE9, ZMIZ1, ZMPSTE24, ZNRF1
Column: 12987_2022_360_MOESM9_ESM.xlsx-Above_0_5_TPM-Unnamed_1
Caption: pooled according to experimental condition, (n = 4 of each) and stored in RNAlater (R0**9**)  Additional file 9: Table S7. RNAseq_rats PHH_Immune_Response

Genes (10): BTK, CCL20, CFI, CXCL11, DEFA5, KIF22, NEFH, NUSAP1, ORM1, PLA2G2D
Column: 12987_2022_360_MOESM9_ESM.xlsx-Below_0_5_TPM-Unnamed_1
Caption: pooled according to experimental condition, (n = 4 of each) and stored in RNAlater (R0**9**)  Additional file 9: Table S7. RNAseq_rats PHH_Immune_Response

Genes (46): ASGR1, ASGR2, BTK, CCK, CCL20, CCNA2, CDCA3, CFI, CLEC5A, CXCL11, DEFA5, EGR3, FAM3D, FETUB, GLDN, GLT8D2, IL17RB, ITGB7, KIF22, KRT17, LAMB3, LAMC2, MBOAT1, MCM5, NUSAP1, ORM1, P2RX5, PARPBP, PCDH8, PCP2, PCSK2, PIMREG, PLA2G2D, PMCH, RAD51, RMI2, RRM2, SERPINB8, SLC26A4, SMOC2, SNCB, TCEANC, TESC, TMEM59L, TMEM71, UHRF1
Column: 12987_2022_360_MOESM3_ESM.xlsx-Below_0_5_TPM-Unnamed_1
Caption: mapped alignments by STAR were normalized to transcripts per million (TPM) with RSEM (v 1.**3**)  Additional file 3: Table S1. RNAseq_PHH_rat_all genes

Genes (87): ACVRL1, ADGRE1, APP, AXL, C1QBP, C3AR1, C5AR1, CALCRL, CCR5, CD3D, CD4, CD44, CD47, CD63, CLEC7A, CRHR2, CRLF2, CSF1R, CSF2RA, CSF2RB, CX3CR1, CXCR4, EDNRA, EPHA2, F2R, FAS, FCER1G, FCGR1A, FCGR2A, FCGR2B, FCGR3A, FCGRT, FOLR2, FZD1, GPR108, GPR183, GPRC5B, HCST, IFNAR1, IFNGR1, IFNGR2, IGF1R, IL10RA, IL10RB, IL13RA1, IL13RA2, IL17RA, IL17RC, IL17RD, IL1R1, IL1RAP, IL4R, IL6ST, ITGAL, ITGAX, ITGB1, KIT, LAPTM5, LDLR, LGR4, LILRB4, LRP1, LTBR, MRC1, MRC2, NFAM1, NOTCH2, NR3C1, OSMR, P2RY2, PLGRKT, PPARD, PTAFR, SCARA3, TEK, TGFBR1, TGFBR2, TLR2, TLR3, TLR8, TNFRSF1A, TNFRSF1B, TNFRSF21, TNFRSF9, TREM2, VLDLR, VSIR
Column: 12987_2022_360_MOESM8_ESM.xlsx-Above_0_5_TPM-Unnamed_1
Caption: condition, (n = 4 of each) and stored in RNAlater (R0901, Sigma-Aldrich) at − **8**  Additional file 8: Table S6. RNAseq_rats_PHH_Immune_Receptors

Paper: PMC9367104
